Paper: PMC9807783
Source: Rummagene, which extracts columns of genes from supplementary tables. Genes are given as human symbols even where the study used another organism, and not in the table's order.

Column: DataSheet_1.docx-0-Gene
Caption: of other cell subpopulations and found that SAA1 exhibited the most significant difference ( **Figure S1A**)  Click here for additional data file
Genes (8): GRB7, FOXP1, PODXL2, SSPN, ALDH7A1, CXCL14, SNX1, CTTN
